Paper: PMC8927910
Gene lists read by software from the paper's tables and supplementary files (Rummagene). Names were converted to human gene symbols, whatever the organism studied; row order is not kept.

Column: Table_1.XLSX-312_proteins-ID
Caption: Eriodictyol+BaP/Control (E+B/C) ≥ 1.5 or ≤ 0.67, and a p value <0.05 (Figure 5; **Supplementary Table 1**)  Summary information of the identified differentially expressed proteins (DEPs)  Click here for additional data file
Genes (306): AARS1 AASDHPPT ABRACL ACO1 ACO2 ACSL5 ACTB ACTL6A ADD1 ADGB ADI1 ADRM1 ADSL AFG3L2 AGR2 AGRN ALDH1B1 ALDH2 ANP32E ANXA7 APEH ARID3A ARPC3 ATG3 ATP5F1C ATP5F1D ATP6V1A ATP6V1E1 BAG2 BAG6 BANF1 BCL2L1 BID BSG BZW2 CAB39 CARHSP1 CARS1 CATIP CCAR1 CCDC6 CDC123 CDC42 CDC73 CHMP4B CIRBP CNBP CNN3 CNPY2 COLGALT1 COPB1 COPS3 CORO1B CORO1C COX20 CPNE3 CPOX CPSF6 CSNK2A1 CTPS1 CUL1 CUL4B DBI DBN1 DDB1 DDT DDX19A DDX3X DDX47 DDX6 DENR DGAT1 DHCR7 DHFR DNAJA2 DNAJB1 DRG1 DYNC1LI1 DYNLRB1 ECHDC1 EDF1 EHD1 EIF2AK2 EIF2S1 EIF3E EIF3H EIF3I EIF3M EIF5A ELOC EPB41L2 ERP29 ESYT1 FARSA FLOT1 FUBP3 GALE GFM1 GLS GNB1 GNL3 GRPEL1 GSPT1 GTF2F1 H2AC12 H4C8 HADHA HARS1 HDLBP HELLS HM13 HMGCS1 HMOX2 HNRNPA0 HNRNPA1 HNRNPAB HNRNPUL1 HPDL HSD17B12 IARS2 IDI1 IFI16 IGF2BP3 ILK IQGAP1 ITGA6 ITGB4 KARS1 KIAA1614 LAMA5 LAMB1 LAMP2 LBR LGALS3 LIN7C LONP1 LRRC1 LRRC59 LSM12 LYAR M6PR MACROH2A1 MAPK1 MOGS MRE11 MRPS35 MYO1B NANS NAXE NCEH1 NDE1 NDUFA9 NDUFS5 NEDD4 NELFB NME1 NOB1 NSDHL NUDT5 NUP155 NUP160 OCIAD1 ORC3 OSTC PAK2 PCMT1 PDAP1 PDCD6IP PDHA1 PDLIM1 PELP1 PFDN2 PIN1 PITPNB PKP2 PKP3 PNP PNPO PPID PPP2R2D PRCP PREP PRPF19 PRPF8 PRRC1 PSAP PSMA2 PSMA4 PSMB2 PSMB4 PSMC2 PSMD1 PSMD11 PSMD12 PSMD14 PSMD7 PSMD8 PUS1 PYCR2 RAB10 RAB11A RAB14 RAB18 RAB1A RAB21 RAB2A RAB6A RAD23B RBM28 RBM3 RCC1 RCN1 RFC3 RNASEH2C RNPEP RPA2 RPIA RPL10 RPL13A RPL14 RPL23 RPL26 RPL27 RPL30 RPL38 RPL7 RPL7A RPRD1B RPS15 RPS21 RPS23 RPS24 RPS3A RPS5 RRBP1 RTCA RTCB RTN3 RTRAF S100A11 S100A16 SAAL1 SAE1 SARS2 SEC11A SERPINB1 SFN SLC25A5 SLIRP SMC1A SMCHD1 SMPD4 SMS SNRNP200 SNRNP70 SNRPA SNRPB2 SNRPD2 SPR SPTAN1 SPTBN1 SRP68 SRSF5 SRSF6 SSRP1 STAU1 STMN1 SUCLG2 SUGT1 TACC3 TBCA TFAM TFG TIMM50 TJP1 TRA2B TRIM23 TRMT10C TSN TSPAN8 TUBAL3 TUBB8 TXNDC5 UBA2 UBE2C UBQLN2 UCHL3 UCK2 UGGT1 UGP2 UGT1A6 UMPS UPF1 UQCRH VAPB VDAC2 VDAC3 VPS29 VRK1 XPO1 XPO7 YARS1 YBX3 ZMPSTE24 ZNF428 ZSCAN21

Column: Table_1.XLSX-312_proteins-Genename
Genes (307): AARS1 AASDHPPT ABRACL ACO1 ACO2 ACSL5 ACTB ACTL6A ADD1 ADGB ADI1 ADRM1 ADSL AFG3L2 AGR2 AGRN ALDH1B1 ALDH2 ANP32E ANXA7 APEH ARID3A ARPC3 ATG3 ATP5F1C ATP5F1D ATP6V1A ATP6V1E1 BAG2 BAG6 BANF1 BCL2L1 BID BSG BZW2 CAB39 CARHSP1 CARS1 CATIP CCAR1 CCDC6 CDC123 CDC42 CDC73 CHMP4B CIRBP CNBP CNN3 CNPY2 COLGALT1 COPB1 COPS3 CORO1B CORO1C COX20 CPNE3 CPOX CPSF6 CSNK2A1 CTPS1 CUL1 CUL4B DBI DBN1 DDB1 DDT DDX19A DDX3X DDX47 DDX6 DENR DGAT1 DHCR7 DHFR DNAJA2 DNAJB1 DRG1 DYNC1LI1 DYNLRB1 ECHDC1 EDF1 EHD1 EIF2AK2 EIF2S1 EIF3E EIF3H EIF3I EIF3M EIF5A ELOC EPB41L2 ERP29 ESYT1 FARSA FLOT1 FUBP3 GALE GFM1 GLS GNB1 GNL3 GRPEL1 GSPT1 GTF2F1 H2AC12 H4C4 HADHA HARS1 HDLBP HELLS HM13 HMGCS1 HMOX2 HNRNPA0 HNRNPA1 HNRNPAB HNRNPUL1 HPDL HSD17B12 IARS2 IDI1 IFI16 IGF2BP3 ILK IQGAP1 ITGA6 ITGB4 KARS1 KIAA1614 LAMA5 LAMB1 LAMP2 LBR LGALS3 LIN7C LONP1 LRRC1 LRRC59 LSM12 LYAR M6PR MACROH2A1 MAPK1 MOGS MRE11 MRPS35 MYO1B NANS NAXE NCEH1 NDE1 NDUFA9 NDUFS5 NEDD4 NELFB NME1 NOB1 NSDHL NUDT5 NUP155 NUP160 OCIAD1 ORC3 OSTC PAK2 PCMT1 PDAP1 PDCD6IP PDHA1 PDLIM1 PELP1 PFDN2 PIN1 PITPNB PKP2 PKP3 PNP PNPO PPID PPP2R2D PRCP PREP PRPF19 PRPF8 PRRC1 PSMA2 PSMA4 PSMB2 PSMB4 PSMC2 PSMD1 PSMD11 PSMD12 PSMD14 PSMD7 PSMD8 PUS1 PYCR2 RAB10 RAB11A RAB14 RAB18 RAB1A RAB21 RAB2A RAB6A RAD23B RBM28 RBM3 RCC1 RCN1 RFC3 RNASEH2C RNPEP RPA2 RPIA RPL10 RPL13A RPL14 RPL23 RPL26 RPL27 RPL30 RPL38 RPL7 RPL7A RPRD1B RPS15 RPS2 RPS21 RPS23 RPS24 RPS3A RPS5 RRBP1 RTCA RTCB RTN3 RTRAF S100A11 S100A16 SAAL1 SAE1 SARS2 SEC11A SERPINB1 SFN SFTPA1 SLC25A5 SLIRP SMC1A SMCHD1 SMPD4 SMS SNRNP200 SNRNP70 SNRPA SNRPB2 SNRPD2 SPR SPTAN1 SPTBN1 SRP68 SRSF5 SRSF6 SSRP1 STAU1 STMN1 SUCLG2 SUGT1 TACC3 TBCA TFAM TFG TIMM50 TJP1 TRA2B TRIM23 TRMT10C TSN TSPAN8 TUBAL3 TUBB8 TXNDC5 UBA2 UBE2C UBQLN2 UCHL3 UCK2 UGGT1 UGP2 UGT1A6 UMPS UPF1 UQCRH VAPB VDAC2 VDAC3 VPS29 VRK1 XPO1 XPO7 YARS1 YBX3 ZMPSTE24 ZNF428 ZSCAN21
